Paper: PMC12660948
Gene lists read by software from the paper's tables and supplementary files (Rummagene). Names were converted to human gene symbols, whatever the organism studied; row order is not kept.

Column: 41598_2025_Article_26635.nxml-Table_6-Code; 41598_2025_Article_26635.nxml-Table_7-Code; 41598_2025_26635_MOESM1_ESM.docx-0-Unnamed_0; 41598_2025_26635_MOESM1_ESM.docx-1-Unnamed_0; 41598_2025_26635_MOESM1_ESM.docx-2-Unnamed_0; and 11 more
Genes (11): C2 C4A NUCLEOLIN POLR3F CDK5RAP1 TBL1XR1 POLR3G CKLF SUPT20H CD82 C3

Column: 41598_2025_Article_26635.nxml-Table_8-Primary_Initiative; 41598_2025_Article_26635.nxml-Table_9-Cluster
Genes (9): CD82 CKLF C4A NUCLEOLIN CDK5RAP1 C3 C2 POLR3F SUPT20H

Column: 41598_2025_26635_MOESM1_ESM.docx-26-C33_1; 41598_2025_26635_MOESM2_ESM.docx-26-C33_1
Genes (5): SUPT20H CKLF CD82 CDK5RAP1 NUCLEOLIN

Column: 41598_2025_26635_MOESM1_ESM.docx-28-C41_1; 41598_2025_26635_MOESM2_ESM.docx-28-C41_1
Genes (5): NUCLEOLIN CKLF TBL1XR1 CDK5RAP1 POLR3F
